Paper: PMC3858847
Gene lists read by software from the paper's tables and supplementary files (Rummagene). Names were converted to human gene symbols, whatever the organism studied; row order is not kept.

Column: v1.xml-Table_3-Unnamed_0
Genes (7): IER5 TEDDM1 RGSL1 MR1 CACNA1E GLUL ZNF648
